Paper: PMC11036048
Gene lists read by software from the paper's tables and supplementary files (Rummagene). Names were converted to human gene symbols, whatever the organism studied; row order is not kept.

Column: mmc1.xlsx-Mitochondria_related_gene-Gene_Name
Genes (1134): ALDH18A1 DMGDH ACAD9 NDUFA12 ME3 ERAL1 SLC25A22 MRPS7 NT5DC3 RMND1 SUCLG1 AK2 MT-CO2 MRPL36 MGST1 ACSM4 COX7A2L PRDX2 NDUFB3 MRPS31 DHRS1 COA1 DHTKD1 ADCK2 NT5M MTHFD1L NDUFAF1 YBEY SLC25A42 OXNAD1 COX8A NDUFS8 MRPL44 DELE1 CA5B CHPT1 FPGS MIPEP SARDH COQ3 TIMM17B DNAJC15 TFAM ACADVL ELAC2 PTCD3 SLC25A43 NRDC HMGCL HTATIP2 ATP5MF-PTCD1 MRPL30 DHRS4 AHCYL1 CCDC51 NIF3L1 ACOT9 PMPCA OXCT1 LYPLA1 NDUFB4 MT-ND3 TIMM23 TIMMDC1 TIMM13 CAT CHCHD6 TSPO PHB2 ACACB ALAS1 EXD2 MT-CO1 SLC30A9 CARS2 BCKDK YME1L1 ECHS1 BAK1 MCUR1 GADD45GIP1 SLC25A5 SLC25A18 TRIT1 CLPX NFU1 LIPT2 ACAA2 HAO2 NAXE MAOA SDHAF1 BCL2 PRDX4 ENDOG TWNK SLC25A13 DGLUCY ABHD10 MTERF1 AMACR CBR3 FAM162A PYURF MSRA TOMM20L ABCA9 OAT MIEF2 AKR1B10 CCDC127 POLG2 VDAC3 IDH3G SIRT5 MRPL19 SNAP29 UQCRC2 PINK1 ATP5MJ CYB5B MRPL39 NDUFB10 TRNT1 UQCC2 SLC25A11 LDHB MRPS35 NT5DC2 IDE DNAJC11 ALDH1L2 NDUFA7 UQCC4 ATAD3A NIT1 TIMM17A NDUFAF3 LYRM7 ACLY TMEM126B GLUD2 UQCRB HADH TACO1 BPHL GHITM ACSM1 NFS1 OCIAD2 STX17 ACAD10 OXCT2 FASN MRPS23 PXMP4 PNPO RDH13 CYP27B1 TEFM MRPS33 OMA1 CHCHD7 TMEM143 ETHE1 TOMM5 MT-ATP6 COMT NUBPL SDR39U1 RDH14 L2HGDH NDUFB11 MALSU1 MRPS18A CYP11B1 RAB24 LIG3 APOOL RHOT1 BCKDHB MRPS24 COQ7 KGD4 PRORP MICOS10 AURKAIP1 TIMM10B ALDH4A1 ATP5F1B DUS2 TOMM22 CISD3 PPTC7 GSTK1 TSFM PNKD DAP3 TRMT2B DNAJA3 ACAD8 SDHAF2 TFB1M NDUFV3 HDHD5 METTL5 COX17 VPS13D PDPR ATP5MC1 FHIT COQ10B OTC TRIAP1 BNIP3L ANGEL2 VDAC1 GLRX2 BDH1 ABHD11 AK4 MRM1 POLG MRPL33 SLC25A53 SLC25A47 BBC3 SLC25A28 MRPL43 HADHB LDHAL6B CKMT2 IMMP2L VDAC2 COXFA4L3 CDK5RAP1 CRAT GOLPH3 COXFA4 HCCS SLC25A3 IDH3B MRPS27 CHCHD3 MRPL9 TMEM177 LYPLAL1 COX20 COX7A1 VWA8 TRMT10C HIGD2A MTCH2 TIMM10 HIBCH DNM1L FABP1 FAHD2A ETFA PEX11B KMO GRSF1 MICU2 PDK4 MIMS1 MRPL51 NSUN2 HSD17B10 MTRF1 PC PCCA TSTD1 OPA3 SFXN4 PUSL1 MRPS11 PREPL RPUSD3 COX7C GPT2 HINT2 MIGA1 ARF5 MT-ATP8 CS PYCR2 LONP1 ANTKMT MRPL40 SLC25A32 GUF1 UCP3 AK3 GDAP1 COQ8B MRPS12 SLC25A4 MCEE ISOC2 NDUFA5 MTHFS NBR1 FASTKD2 COX6A2 CISD1 ARMCX6 AMT ALKBH1 PDSS2 HPDL MYG1 ALDH3A2 PDK2 BIK MTARC1 CLPP PTCD2 ACCS SERHL2 TRUB2 CYP11B2 SLIRP TIMM44 MTERF4 AFG3L2 OPA1 PDHA2 COQ9 GTPBP3 CRY1 FOXRED1 OGDH GLS MTIF2 ISCU FUNDC1 TCAIM SPTLC2 CYP27A1 OSBPL1A UQCRFS1 BCL2A1 DLAT SCP2 UQCR10 MRPL38 ATP5F1C MSRB2 MTFP1 NDUFB5 ACSL1 EARS2 D2HGDH C6orf136 MGST3 PLGRKT ACADSB ACAA1 LETM1 CMC1 SLC25A14 GCSH IDH2 TXNRD1 ECI1 PAICS ECSIT MCCC1 RFK SDHD EXOG COA5 HSDL2 TOMM6 NUDT13 CHCHD10 LACTB GCDH MRPS26 EPHX2 FAHD1 HINT1 AARS2 LYRM4 STARD7 COA6 MPV17L2 SPRYD4 CHCHD1 MTERF2 MICOS13 SQOR ATP5F1A TMEM14C DCAKD AADAT PRELID3B FKBP8 GPD2 NDUFC2 FASTKD5 NDUFA10 QRSL1 MTHFD2L METTL4 ACAT1 PCCB SIRT3 COX6C PMAIP1 PUS1 SFXN2 STAR RPUSD4 GPX4 HTRA2 ARMCX3 NDUFS7 PGS1 MRPL53 TDRKH SIRT4 ACSM5 ECH1 PDHB MIX23 CYB5R3 ACSS1 MFN1 MRPS16 MRS2 QDPR MRPS28 CRLS1 TMEM186 HSDL1 ETFDH ATP5MG TIMM9 OGG1 COQ2 RIDA PPIF MSRB3 SOD1 MOCS1 OXA1L THEM4 SLC25A19 MRPL34 FDPS PXMP2 MMUT OGDHL ACOT7 HARS2 SLC25A40 MRPS6 COX18 AKR7A2 SLC25A15 GLOD4 TMEM65 COX14 MICU1 NDUFS3 LYRM9 GLYAT MT-CYB ALDH6A1 COX16 SFXN3 NUDT9 MYO19 MTPAP TRMT5 RSAD1 UCP1 UCP2 AUH OXLD1 ATP5MC2 MRPS21 COX7B2 MRPS5 AGXT2 ATP5MF MRPL35 TOMM7 ACO2 NDUFB2 MT-ND4L PICK1 MRPL1 SLC25A26 NEU4 DNAJC19 MTRES1 NOA1 ATP5MK LACTB2 SLC25A37 DHRS7B MRPL54 MRPL10 MGME1 NDUFAF6 TOMM34 ECHDC3 COX19 FTMT NDUFS2 ATP5ME MRPS18C GUK1 FASTKD1 MIMS2 PDF NDUFC1 ALDH7A1 CHDH NDUFA9 GATD3 MRM2 PDHA1 DNA2 TIMM22 XPNPEP3 SPIRE1 MCCC2 ETFRF1 GLDC HSD17B8 MT-ND4 MRPL46 TIMM8B NARS2 VARS2 ACOT11 PLPBP HSPD1 TMEM126A MTX1 BCL2L13 MLYCD TOMM40L ATP5IF1 NDUFAF2 APEX1 SLC8B1 PANK2 ATP23 ALDH2 FXN BOLA3 SUGCT SLC25A25 SLC25A41 GFM2 PTGR3 ABCD1 ATPAF2 PHB1 GLYCTK MARCHF5 ADCK5 DMPK CPOX ALAS2 NDUFAF7 MTO1 COX5A QTRT1 MRPL48 ACADL PMPCB TOMM40 MT-ND5 PDSS1 MRRF CROT HMGCS2 SYNJ2BP COX6B2 CYCS ALKBH7 MRPL28 DNAJC28 MT-ND2 METTL8 SLC25A35 HTD2 HADHA MRPL50 ATP5MC3 DHX30 MRPL22 SLC25A48 HEMK1 CASP3 NDUFB9 SCO1 FASTKD4 NDUFAF8 MT-CO3 COX8C SPATA20 PGAM5 PLD6 PRIMPOL CASP9 PRKACA ABCD3 MRPL16 MRPS14 FDX1 PHYH ACADS PTGES2 CPS1 MRPS34 COA8 RMDN3 TRMT61B ACOT2 ABAT ALDH1B1 NUDT8 TMEM11 BCAT2 DHODH AKAP1 ACOD1 ETFBKMT ATAD1 COX6B1 CPT1A CRYZ RMDN1 NDUFA1 COMTD1 SAMM50 MMAA MTFR2 SEPTIN4 ECHDC1 ACOT13 SDHB NUDT6 SURF1 GLUD1 COX10 LIAS ADHFE1 PRODH2 MRPS22 DECR1 SLC25A16 STYXL1 CSKMT BOLA1 COX4I2 LAP3 CPT1B BID NDUFB8 DHRS2 USP30 TMEM205 RTL10 MRPS17 MISO1 PARS2 C5orf63 SLC25A6 COX6A1 ABCB7 DBT COX15 TRMT1 GOT2 CBR4 SDHA RTN4IP1 GTPBP10 DCXR IMMT LARS2 GPX1 ASPNAT AGMAT AKAP10 EFHD1 RECQL4 ACSM3 DBI MRPS30 TIMM29 MCUB MPC2 COA7 COX7B MTRFR FTH1 ACSS3 BAX PDE2A C2orf69 NDUFA11 SLC25A20 RARS2 ABCB10 BOK SLC25A34 BCO2 UQCC3 YARS2 CLYBL ME2 GATC HSPE1 RNASEH1 GPAM NDUFAF4 PISD MAOB SDSL FASTKD3 GLS2 DMAC2 MRPL58 NIPSNAP2 MRPL12 MRPS9 MARS2 HSD17B4 TRMU SUOX MTFR1 PRDX5 PRDX3 NDUFB1 SPATA19 CEP89 TXN2 FLAD1 FBXL4 BCL2L2 ACSL6 TOP1MT NUDT2 COASY FARS2 ABCB8 NUDT19 POLDIP2 RCC1L NDUFAB1 HAGH NDUFS1 UNG SMIM20 NME6 MRM3 MRPL49 GRHPR MRPL24 NME3 ARMCX2 ATP5PO MGARP IVD IDI1 OSGEPL1 NDUFAF5 GCAT RHOT2 TST IDH3A MFN2 TK2 BLOC1S1 CPT2 BAD NMNAT3 AIFM2 LRPPRC DLST MRPL23 TSTD3P LDHD LYRM1 CYC1 PDK1 NADK2 UQCRH CCDC90B ATPSCKMT PDK3 HEBP1 ABCD2 SLC25A27 GSTZ1 IARS2 NGRN FKBP10 DNAJC30 MRPL52 DARS2 PRKN PTPMT1 GFM1 NIPSNAP3A C8orf82 ARG2 ALDH5A1 SFXN1 LETMD1 SSBP1 SLC25A1 CLPB PDE12 MCRIP2 MTFMT SELENOO MIEF1 MTIF3 HDHD3 HSPA9 RAB5IF ECI2 HIGD1A NNT GSR PRDX6 MTX2 MUTYH ACP6 POLB GPAT2 MPV17L COA4 UQCRQ CKMT1A C1QBP PTRH2 THNSL1 GRPEL1 CYP11A1 NDUFS6 CHCHD2 MDH2 SCO2 TMLHE FDXR YRDC IFI27 POLQ FASTK TTC19 APOO DUT NLRX1 TUFM ARL2 REXO2 CMC4 PCK2 ABCB6 MICU3 ACSF3 AIFM3 SLC25A24 METAP1D SDHAF3 TIMCC DTYMK SLC25A21 BNIP3 CHCHD4 PPA2 SLC25A33 MTHFD2 MAIP1 TOMM70 ARMC10 PPM1K IBA57 TRAP1 PNPLA8 MRPL21 ACAD11 SPR TIMM8A ARMCX1 MTX3 PRXL2A SUCLA2 MTFR1L MRPL4 COX7A2 TOMM20 MRPL32 PIGBOS1 ATAD3B AGPAT5 NDUFV1 FDX2 CKMT1B ATP5PD MTERF3 MCAT PLSCR3 MCL1 PDP1 AGK NDUFB7 BCL2L1 NSUN3 STOML2 PNPT1 AFG1L STOM MRPL2 MRPS18B GTPBP6 KARS1 BCKDHA MIGA2 COA3 PRSS35 NUDT5 PABPC5 NAGS MCCD1 POLRMT TARS2 MECR NDUFA3 UQCRC1 LIPT1 MACROD1 RPIA ADCY10 SLC25A12 SHMT2 SDHC SLC25A45 SPHK2 MRPL15 MRPS25 SUPV3L1 GATB PTCD1 PDHX PRELID2 TMEM70 GARS1 UQCC1 DLD OXSM ECHDC2 SPG7 NTHL1 MRPS2 KYAT3 GFER CPT1C NDUFA6 AGPAT4 OXR1 ATP5PB PRELID1 FECH NDUFS5 NDUFS4 HINT3 PRELID3A COX4I1 METTL15 PTRH1 GLRX5 DNAJC4 MRPL11 ACSM2A MRPL41 FMC1 CASP8 NDUFB6 ALDH9A1 MRPS15 OCIAD1 COQ8A MCU MRPL45 SMDT1 COX11 COQ6 SLC25A51 MRPL27 TXNRD2 TOP3A PRODH CA5A RBFA SDHAF4 DMAC2L C15orf61 CMC2 DMAC1 CYP24A1 SLC25A36 COQ4 SLC25A46 SLC25A29 SETD9 SLC25A30 FUNDC2 MTRF1L FIS1 HSCB HOGA1 PARK7 SERAC1 MPC1L ATPAF1 AGXT PET117 BCS1L SUCLG2 ATP5PF NIPSNAP1 HIBADH PPOX ATP5F1E TFB2M WARS2 MTG2 SPHKAP FAM185A MFF PAM16 CHCHD5 SLC25A23 NIT2 NOCT ALDH1L1 LYRM2 COX5B NAXD SMIM8 SLC25A44 MRPL55 ROMO1 MAVS FH AIFM1 DGUOK NME4 GRPEL2 THEM5 SARS2 DIABLO DDX28 ISCA2 MPV17 TIMM50 PET100 ACSM2B PCBD2 LETM2 METTL17 MTG1 SLC25A39 SOD2 MRPL42 MTARC2 BCL2L10 NDUFA13 EHHADH MRPL47 GATM MT-ND6 PIF1 MT-ND1 MRPL57 DNLZ SFXN5 MRPL17 UQCR11 NSUN4 PYCR1 NDUFA2 SND1 NDUFV2 ACACA SLC25A52 MMADHC ETFB ATP5F1D TAMM41 MTCH1 MRPS10 PDP2 MMAB THG1L SLC25A10 NDUFA8 AASS SLC25A38 MRPL3 MPST MRPL20 NIPSNAP3B ACSF2 ISCA1 MRPL37 MPC1 PITRM1 CMPK2 MRPL14 SLC25A31 PARL MRPL18 ADCK1 MUL1 IMMP1L COQ10A COQ5 BCL2L11 MRPL13 TIMM21 NLN ACADM

Column: mmc2.xlsx-CGGA_Pearson-cor-Unnamed_0
Genes (625): BIRC3 GIMAP2 SPTY2D1 WDFY4 PTAFR BHLHE41 WDFY2 RHOQ CD80 SLC9A9 GALM UGCG CLEC7A SPPL2A ZNF845 FAM91A1 PARP9 TMC1 CD69 CD74 ARNT SLC71A2 DSC2 GBP3 SIGLEC9 CTSC IL6ST CEBPA SCAMP2 IRAG2 TNFAIP8 CAPZB P2RY13 SLC35F5 TLR2 ST8SIA4 BNIP2 VAMP3 FAS FSTL1 CEPT1 RASSF3 IFNGR1 MS4A4A MOB3C HCLS1 SYK ENTPD1 SP100 CD300C FUCA2 CMTR2 PRSS23 NFE2L2 SLC31A1 SLAMF8 TMEM87B ELK3 NRIP1 FPR1 CD163 TNFSF10 SLC37A2 TLR7 PARP14 TMED7 CYSLTR1 MAGT1 SLC30A6 IGSF6 DTX3L SLC15A4 SLC39A14 GXYLT2 DNAJC3 LPXN KDSR CSF2RB SCIN ARHGAP29 HAVCR2 SP110 ITGAV CYTH4 WDR44 RNF19B RNASE6 BIN2 COPB2 SLC71A1 MAP3K8 CTSB GIMAP6 LAP3 SLC35A3 CREBL2 EFCAB14 PIK3AP1 PLEKHF2 MTF1 APBB1IP LGALS9 TPM3 LY86 KCTD9 YIPF5 ITGA4 WASF2 PPT1 LYZ IRF8 LEPROT MR1 OLR1 ATP13A3 PALLD KCTD12 B4GALT1 RAP1A IL10RA CCR5 CD86 IL13RA1 LY75 TWSG1 LITAF MPEG1 TFEC CD302 LRP10 MAFB ANXA4 UCP2 LAMP2 MANBA CRTAP CARD6 LAYN TNFRSF1B CD53 PARP15 DPYD SUSD6 ZFP36L1 ATL3 ACTR2 DOK3 GK GIMAP4 GLIPR1 SLC7A7 PICALM GALNT7 VNN1 FCGR2A OSTF1 MYH9 AIDA NRP2 APOBEC3C GNA13 WDR1 IQGAP1 ADORA3 SSH1 FAM114A1 TNFSF8 PDK3 GXYLT1 TMEM119 CD226 SIGLEC7 FKBP15 PTBP3 TRAM1 JAK2 TGFBR1 AGA RAB8A ADA2 GPR84 SWAP70 TMED5 LRCH1 HPGDS SIGLEC11 TGFBR2 SQOR CTBS NRP1 ADAM9 TPP1 ACSL5 IKZF1 DOCK4 NFATC2 RECQL IL17RA SAMHD1 GPR82 FCGR2B CLIC2 TM6SF1 TIFA EVI2B GCNT1 GASK1B IL1A MFSD1 CARD11 CASP8 PGM2 CASP4 HFE ADGRE2 TNFSF13 CPPED1 CTNNB1 FCER1G CREB3L2 PLEKHO2 UBE2D3 CREG1 WIPF1 LMAN1 PIGK AGPS TRIM34 TMEM167B ADGRE1 SLC66A3 CSF1 PTPRJ GAL3ST4 PDCD1LG2 ZMPSTE24 MSR1 RAI14 PPP1R3B ZBTB38 TANK STK4 MCUB CTTNBP2NL IL6R ARL11 CP ARHGAP30 ACSL1 CYLD TMED10 TLR1 LYVE1 TXNRD1 ELF1 EPS8 CFLAR GLRX CASP1 DAPP1 MAN2B2 RAP2B LILRA1 CTSS SLC25A30 ITGAM CD200R1 SIRPB2 MAF ZNRF2 NABP1 CAP1 GPR65 ZNF267 THBD RAC2 SERPINB1 AHR TLR3 CD14 CARD8 SRGN CD44 RASGRP4 SOD2 PTGER4 CALU ATP8B4 SNX6 IRAK4 ITGB1 MRC1 NAGA DDR2 SOAT1 TRAF6 CDC73 SIRPB1 ABCA1 GPR34 AMPD3 CMKLR1 DNAJC21 KCNQ1 NAA50 VSIG4 SNX2 LPAR6 DOCK2 GAPT CAPZA1 C1QC OLFML3 PRKAA1 AOAH FYB1 TMC8 NPL FRRS1 MKNK1 TLR6 RCSD1 SNIP1 PANX1 HCK SPP1 FAM120A RGS18 IL4R TRIM22 MEF2A OAS2 ALG2 RPS6KA3 RNF19A TNFRSF10A PLXDC2 LAT2 STING1 TMEM35B CCL8 SASH3 CYFIP1 FLI1 SUCLG2 OTULINL SAMSN1 MBD4 SLC35D1 PIK3CD HSPA5 SH2B3 SLC17A5 NFKB1 RPS6KA1 CYBRD1 ADIPOR1 LHFPL2 CYB5R4 UHMK1 GIMAP8 SERPINB8 CD164 CYRIB ARPC1B KYNU CSDE1 CD68 ABHD5 MAP3K20 TMF1 TBXAS1 RNF144B SUCNR1 CSF1R RAB8B ST6GAL1 NAAA ASAH1 ZNFX1 SSR1 LIMS1 CPD MGAT4A LILRB4 IFIH1 KLF6 MITF GRB2 APLP2 GPR160 GLB1 CYBB CXCL16 PTPRC CD84 SLC30A1 PRR5L MS4A6A ADAP2 SLC40A1 CTSZ IL1B LCP2 C1S OTULIN PTPN1 VCL UBA6 TMEM106A CR1 ADAM28 HELQ SLCO2B1 CX3CR1 PLBD1 DDX3X SOCS6 BMP2K TRIM38 USO1 GBE1 SAMD9L IL10 NCKAP1L NCF2 LILRA6 CXCL12 SLC25A24 IFIT2 H6PD PTPN22 SELENOP RAB10 LIMK2 MBNL1 PPP1CB FPR3 STAT1 LCP1 CLN8 IL1R1 PLSCR1 SEL1L IL12RB1 PTGS1 WASHC4 REL SNX20 MYOF IL15RA PPP2R1B SLA STK38L ERAP1 GNA15 PLEK FCGBP STOM ANTXR2 IRF1 FCGR2C ACTR3 GPRIN3 GPNMB CLIC4 DOCK11 APOL6 MAN1A1 CD4 FCGR3A EOGT ALOX5AP CPM SLFN5 TGOLN2 PLIN3 RHBDF2 DOCK8 SEC24D ALOX5 EHD4 WIPI1 MCL1 C1GALT1 ARHGAP25 CD2AP TOR4A HEG1 SDC2 ARL5A RAB29 AXL MSN SMPDL3A CD180 SLC2A5 DDX60 NIBAN1 PTPN12 PIM1 ARHGAP18 CASP5 FNDC3B STAT3 SFT2D2 KCNJ5 USP53 SEC22B SCIMP STX11 ARHGDIB MYD88 ANO6 SLC33A1 LRRC25 ARL1 RNASE2 TLR4 CYTIP FGL2 CAST RASSF8 TXNDC5 KLF3 LACTB SIGLEC10 MCFD2 PGGT1B MAMDC2 ATP7A ARPC5 NUMB SNX9 XBP1 SRPRA NLN MNDA CALHM2 TMBIM1 FBXW2 WWTR1 SP140 PARP4 PLA2G15 NLRP3 IER3 SH3GLB1 C3AR1 ITGA2 ADRB2 B3GNT2 MS4A7 DNAJC10 RRAGC EMB DR1 ADAM17 SNAP23 CCR1 UEVLD SDCBP CXorf38 PLS3 IFNAR1 TBC1D2B LIPA IRF2 DNAJB4 CMTM6 NFAM1 LPCAT2 DSE RBM7 GCLM DAB2 BLNK RGL1 FYCO1 EPSTI1 GALNT4 TICAM2 MAP3K2 PCYT1A LYSMD3 LILRB1 HK2 SAMD9 FPGT CCRL2 ATF6 TMEM86A FUCA1 ELL2 ADAM10 TLR8 P2RY6 SH3BGRL TLR5 GALC GALNT1 TMEM50A TASL TLR10 OSMR RB1 SLFN12 HPSE CD274 ETF1 RRM2B MOB1A CD28 LPAR5 DRAM2 BTK IRAK2 CD93 B2M LYN GPR141 LAIR1 RIGI NCSTN ZBTB7B

Column: mmc2.xlsx-TCGA_Pearson-cor-Unnamed_0
Genes (1064): PRAM1 ELF1 SP100 EHBP1L1 PSD4 TGFBR2 SLC4A2 PTPN18 ETV6 REST SPI1 FUOM SLC1A5 AGTRAP OAS1 CLIC2 GPSM3 S100PBP SLC2A9 LRMDA ZNRF2 GLB1L ZNF600 MNDA PCK2 RIT1 DOK1 CAPZB GLMP CYBB TMEM52B RAP1A GNG12 GPN3 BATF3 GBP3 MAPKAPK3 NAGA ADGRE2 ADPRH ADORA3 MAP3K8 TMEM150B CEBPB GYPC TTF2 NIBAN1 RAB42 IL1RN RAB38 TPM3 UNC93B1 PIK3R5 ATP8B4 PTP4A2 GZMK C1R MAF COL8A2 B4GALT1 MYO7A VAMP3 RNASE2 RHBDF2 NFATC2 SRGN HHEX VASP ADAP2 SLC37A2 PLIN3 MOB1A OMA1 SLC16A4 GBP1 WDR1 FAM114A1 BTN2A2 P2RY10 PILRA PICALM FKBP15 IL4R APOBEC3C KCTD12 FYCO1 NFAM1 SERPINB6 GZMA SIGLEC9 CRB2 LYZ MBNL1 RNF149 EPSTI1 MMRN1 MSR1 TREML2 PLBD1 GNAI3 MAN2B1 VSIG4 TRIM38 NLRP3 MITF MIS18BP1 BMP2K HAVCR2 NOD1 CARD16 CXCR2 PHC2 ADAM28 PEPD CCDC69 PTPN6 CD84 KYNU FBP1 CD7 MAN1C1 ARL11 FES IL2RG DNALI1 STK40 FPGT PRR15 ACADM SCIN SPN TNFAIP3 LRG1 CIITA ARHGAP25 PIK3CD WAS GLIS3 AKR1A1 FOLR2 CSF3R CYTH4 HPD IFNGR1 CORO1A IL27 BLVRB MGST2 FAM111A KCNMB1 ITPRIPL2 EVI2B PLA2G15 ALOX5 LAMP3 KCNJ5 CAP1 FCER1G CFAP210 HAS2 TMEM109 ANKRD22 GRN IRF1 SAMD9 CRLF3 PIK3AP1 CREB3L2 RGS1 IL13RA1 CTNNA1 RIPK3 LGALS9 APOBEC3F MS4A4A LACTB STXBP2 DENND1C PEAK3 CD99 SNIP1 DLEC1 ZBTB7B EBI3 RIPK1 PLEKHF2 KCNE3 FLNA VNN1 LAMB2 CASP4 APOL6 TMEM154 LCP2 NCKAP1L ST14 FPR3 APOC2 ZFP36L1 PSTPIP2 CCR5 SLC10A3 GPR34 SLC16A5 ALOX5AP F13A1 LGMN WIPF1 CD300C S100A4 LPAR6 CD14 SLC8B1 SHMT1 DHRS3 UBA7 HCST GCSAM CSDE1 TBC1D10C TYROBP TLR8 ZBTB42 ARPC2 TIPE2 ST6GAL1 ELK3 RNASET2 HPGDS SLAMF8 IKZF1 ENTPD1 ICAM1 GSDMD RAD51B AR TNFRSF11A OLR1 LYN RGS19 LILRA1 PARP14 HGF CD3D NLRC4 TMCO4 TIMD4 NEMP2 AJUBA FAM76A TAB2 DTX2 PTPN22 CRYBB1 ARHGAP4 PLVAP RTP4 HSD3B7 KLF6 SLC66A3 CLDN7 DIO1 GMFG SLAMF1 SOD2 CFD RAB43 CALHM6 SUSD6 CYSLTR1 IFI44L ICOS SPINT1 SP110 HCLS1 UCP2 ARHGAP18 NFATC1 SUSD3 LHFPL2 BCL2L12 TRAPPC3 FNBP1L NCF1 ADPGK SPP1 TGFBR1 CD3E C19orf38 SERPINF2 SP140 TREML1 MOB3C SPAG1 APOBR CMTM7 LAPTM5 CD300LB EMP1 CNN3 RDH10 RB1 SLC16A3 NOD2 OSCAR ALPK1 ASAH1 TBC1D1 PSAP MCUB HPS3 NCF4 B3GNT5 TMED5 WASF2 FUCA1 CFI RNF130 PABPC4 PALLD CCL2 C1S GDAP2 CTSC HDAC1 GAB3 S100A10 TREM1 CCRL2 CD96 HK3 ITGB5 B2M SELPLG CD302 RNF144B RNF19B CTSH DCTD ACP3 TBXAS1 ANG NFKB1 KCNK6 STXBP3 H2BC12 SPPL2A BCL2A1 CYP2S1 RUBCNL TLR10 TNFAIP8 FCGRT PYCARD CLEC5A C4A SERBP1 CSTA A2M PYGL PLEKHA4 NABP1 DSE PLEKHO2 RAB27A MBD2 UBD LILRA6 SIGLEC11 CYBA SERPINA1 IL1A STEAP3 AOAH LITAF BLNK ARPC1B TPK1 NUMB GIMAP2 CLEC17A FCGR2B CXCR6 GPR132 TRAF3IP3 CST7 CCL5 PPP1R3B CACNA2D4 RNF135 NLRC5 INKA1 ZC3H12A CYTIP CASS4 SIGLEC7 IRAK4 TAGAP OTULINL TLR1 LTBP2 IFI16 OSTF1 NCF2 PLCB2 MYO1G TNFSF13 JAK3 TBC1D2B C5AR2 GIMAP1 NRAS APBB1IP RBMS1 HFE P2RY6 TMEM71 CXCR3 C1orf162 GPX1 SAT1 CARD6 EFEMP1 HACD4 MAP3K14 SPATS2L ADAM9 CXCL16 SCIMP TTC4 CD48 PLAAT4 CABP4 SPOCD1 TMEM106A FNDC3B SERTAD3 REEP4 CTTNBP2NL BST1 SOCS6 IRF2 PTGS1 CD2 LAT2 FPR1 IL1B MILR1 TLR3 SAMD9L MYO1F TCEANC2 ANXA2 INPP5B DENND3 APOL4 S100A9 RHOC TMEM156 HS2ST1 CYB561A3 DCANP1 P2RY8 ZNF217 PARVG SFRP4 CLEC7A TNNI2 CD53 PRKCD GFI1 ADRB2 TCIRG1 ITK CASP10 ITGB7 TTC7A TGFB1 TGIF1 CD37 CCL22 IL12RB1 RAB32 P3H2 HAMP BIN2 CIMAP3 SCAMP2 SELENON RHOQ C1QB EMB TXNDC12 MMEL1 PIK3CG SH2B3 PTPN2 DSC2 FCRL6 RPF1 TRPV2 FAH HMOX1 SH3GLB1 DDOST RNPEP CCR1 VNN2 ADA2 EFNA4 RGS10 TLR6 ANO6 IL10 DUSP18 LY75 CPED1 VCL CREG1 TPRG1 SLC11A1 ASCL2 IRAK1 TM6SF1 LIPG SLC39A1 GPR84 IL18BP AMPD3 CD44 EPHX3 GPR183 CP SNX7 THEMIS2 DOCK8 NRROS DRAM2 CXCL10 NMNAT1 ZC3H12D SNAP23 NEK6 PPCS C5AR1 ASAP3 SIGLEC14 NMI CLDN23 SLC30A7 BACH1 SYTL3 PTCRA STAT5A IL10RB PLEK DDX20 HK2 IGF1 CAPZA1 GSAP TRIM34 IFI30 MX2 PLXDC2 TNFAIP2 CX3CR1 CAPG FCGR1A PPT1 GBP5 GIMAP8 TXLNA TPST1 SLCO2B1 BCL10 SIRPB2 CREBL2 OSBPL9 IFNGR2 LOXL3 CCR2 CD68 FFAR4 TMEM50A PLAU ABI3 GAL3ST4 TNFRSF8 CD86 HPSE ITPRIP GPR160 CD180 SERPINA3 MYD88 RHOA VAMP8 POU2F2 TYMP SERPINB1 CD274 CD164 GNA15 TRIM6 TNFSF14 TOR4A CLIC4 C3AR1 ARFIP1 DTX3L ARHGAP6 RNASE3 CD163 MYL12A P2RY12 CLEC12A ADGRE1 IGFLR1 LILRB4 DNAJC10 RPGRIP1 ANXA1 GCA LAIR1 SIGLEC8 SLC9A9 DAPP1 WWTR1 RNF19A PARP15 HAAO PTTG1IP IGSF6 GALNT4 SOAT1 TMEM37 RPS6KA1 ZMYND15 RELB STAB1 IER3 RAP2B C2 GAPT TMC8 M6PR FCGR2A SERPINB8 GIMAP6 CD200R1 RREB1 TAS1R1 GPR18 CD4 PARP9 P2RX4 LCK SIGLEC16 PTPRC ZNF436 MMP14 TRIM22 PTGER4 TIFAB SPMIP4 RCAN3 TASL LCP1 PLCG2 NADK SUCNR1 MR1 F2RL1 CD2AP PLOD2 STK3 APOL1 MS4A6A ECM2 RBM47 CD33 PLAUR PIK3R6 ATL3 C3 CSF1R PDE8A IL6R HMGCL LAP3 GBGT1 ITGAX CISH MUC1 APOBEC3G CD3G TMEM86A STAC3 KCNQ1 LRP10 PHF11 AK2 LPAR5 PPARG CASP6 ARHGAP45 HIVEP3 FPR2 SCP2 SYNGR2 FCAR CAST FLII C1QC DR1 GEM FAM177B TLR2 IL4I1 KLHDC7B RGS18 ZZZ3 PLAC8 CYTL1 SAMSN1 IL15 TMEM59 MAMDC2 MSN CARD9 CGAS PALD1 DENND2D S100Z TIFA TRAT1 FBXO32 MGAT4A CPVL SLAMF6 CDC42 ITGB3 ITGAL DCLRE1B CD80 SZRD1 TFEC MFNG ASGR2 PI4K2B CHI3L2 ADCY7 KLHL6 FGL2 IRAG2 PKN2 CASP1 ITGB4 BST2 S100A6 RIN3 PTPN7 PLB1 RHOG CEPT1 TLN1 LILRA2 CARD11 CROT MS4A14 RAB20 GALM PHEX SIGLEC10 RASAL3 ARL5A KCNK13 CTSW CSF2RB FCGBP TNFRSF1A SLC15A3 MAP7D3 GLIPR1 SECTM1 MGAT1 IL17RA RAB11FIP1 TNFRSF10C CSF2RA DAB2 MS4A7 MICB RRAGC PLK3 CTBS STX11 ZNF816 PLD4 VSIR SHKBP1 APOBEC3D LPXN SVBP LRRC25 LYL1 FHL3 AKIRIN1 SQOR TMEM119 SNX2 ARHGDIB MLKL CYRIB CMTM6 GMIP YAP1 IL10RA RHOH CLIC1 TICAM2 SWAP70 TEC FUCA2 TRPM2 OAS2 RIOX2 CD69 STAT3 GIMAP4 LILRB3 LTBR TMEM176B IFITM2 TLR5 IQGAP1 TCF7 CD300A PTBP3 CD58 AIDA ARHGAP15 IL2RB CASP5 SERPINB9 PDE6G CD40 FLI1 DOCK2 CTSZ PSENEN S100A11 VCAM1 IRF8 VENTX MFSD1 CLEC4A ZNF691 NPC2 C16orf54 VIM LTC4S SEC22B FYB1 RILPL2 IL18 CEACAM4 MAP4K1 PLA2G4A PLTP HS3ST1 ST8SIA4 SCPEP1 CTSB SPNS3 NECAP2 GPR82 ATG4C CEBPA IFI44 IL16 CTSS MIER1 CMPK1 ESYT1 C1QA PTAFR P2RY13 RAC2 GPBP1L1 KIAA2013 DNAI4 CDCP1 FGF20 HERC5 MPEG1 APOBEC3H TMEM255B FCGR3A DPYD ARHGAP27 ETHE1 MAML3 PDIA5 MOV10 TMED10 DEF6 FXYD5 CD226 CLEC2B S100A3 MKNK1 OLFML3 STAT6 SIGLEC5 SKAP2 FHOD1 GBP2 GPR171 ELF4 TMOD3 FMNL1 SLFN12 ADGRG5 LY86 GPR65 LRRC42 PDK3 AIF1 MYCBP FERMT3 FTL RUNX1 SLC2A5 FAM78A SLC35D1 TEP1 CD74 PDCD1LG2 DDX60L CD109 GPR141 AXL CYFIP1 LST1 ZMPSTE24 SASH3 GLRX RNASE4 ABHD15 MAP3K7CL WDFY4 PDPN ITGAM MYOF DNASE2 DOCK7 FRRS1 SLA BHLHE41 ALDH3B1 LZIC PCED1B BTK SIPA1 RASGRP4 IKBKE WNT5A RASSF5 CXCR4 TRAM1 LILRB2 ITGB2 IL15RA TNFSF8 CASP8 DOK3 ARHGAP30 LRRK1 IFNLR1 EGF C1RL STING1 ARPC5 CRYZ SLC7A7 OSBPL3 LILRB1 SH3TC1 OLFML2B TMEM69 INPP5D TREM2 CARD8 RCSD1 TNFSF13B WLS CD300LF PRRG4 SLC17A9 CYBRD1 RUNX2 IL7R ICOSLG TNFRSF1B GALNT2 PHACTR4 SIT1 DAP CEACAM21 GNGT2 ARHGAP9 ARRB2 WDR77 MYBPH PPM1M SOWAHD MRC2 ERMAP ZDHHC12 LY96 CPT2 FUT4 FCGR2C GNG5 RNASE6 GBE1 SFT2D2 SPTLC3 VAV1 FGD2 NAIP H6PD M1AP PAFAH2 SH3BGRL3 CYP19A1 BTLA CSF1 OSM IRF5 S1PR3 RUNX3 CFLAR NINJ1 LEFTY2 TAF12 SP140L IFIH1 NPL TSPO HCK CEBPE SMCO4 TNC PDGFB TNFRSF12A TMEM167B LPCAT2 GNAI2 BATF PLSCR1 ZFP36L2

Column: mmc3.xlsx-Differentially_Expressed_Gene-Gene_Name
Genes (891): CPXM2 PTPN22 COL8A2 SCIMP LIME1 GABRD RTN4R GNB4 HLA-DPA1 CD2 GPRC5A GLRA1 SAMD9 LYVE1 KLHL6 GOLGA8R ACP3 LCK PLAUR DCTN1 CKMT1A AQP8 MUC5B MUSTN1 CYP2D7 ITK ANGPTL8 ACTN1 CD3E BCL11A CARTPT SCAND1 CARMIL2 RPS28 IL13RA1 CXCL10 IKZF1 HPGDS AHR C5AR1 SFRP4 IL7 SEMA6B EPHA3 CASTOR1 KCNJ5 CALHM6 CLEC3B PNPLA5 MYH3 LRRC26 CLEC7A FXYD1 ENHO RPRML ITGBL1 PTPRC ANGPT1 CACNG5 CPLX2 HBZ B4GALT1 PDGFD LIMS1 IZUMO4 DNASE1L2 CNN3 IL1B HOXB4 GEM ANKRD22 MRPL23 FILIP1L CYSLTR1 MATK ITGB1 GFI1 GJB6 CNTF ASPG RFPL2 CFH TASL CYP1B1 CRB2 OR51E1 LILRB2 HLA-DQA1 GAL KCNIP2 CCS PCSK1N OSMR PYGL RNF208 ERP27 CYTIP ATF3 EGR2 CD68 SPMIP5 CCR4 HSD17B1 PRMT8 HSPB9 BSCL2 C1QC CD44 P2RY8 CXCL3 PTH1R SEC24D CASP4 HLA-DQA2 CD40LG MADCAM1 COMTD1 ANPEP ADA2 ABCA13 KCNJ4 CCN1 GADD45GIP1 SAP25 SERPINA3 FCGR2C FPR3 C1R EXD3 PSTPIP1 PRB2 ECSIT PGPEP1 C8G NKX6-3 LAX1 KCNK3 CYFIP2 CDH22 IQSEC3 DSG2 REX1BD MIB2 IL1R1 ASPDH CAV2 CD163 RCSD1 CYP46A1 CD226 MZT2B CA11 CHI3L1 NRP1 DTHD1 PPFIA3 GALNT8 HELB NRGN CCK HMOX1 DPYD SDR16C5 HOXD11 SEMA6C CAPN12 MAOB LY96 MAL2 CAMSAP3 PDCD1LG2 GPR6 ANO6 RHOH FAM174C HMX1 PTGS1 NIBAN1 ABCC8 CACNB3 PLK5 MYT1L MYO5B CCDC88B KHK DAPP1 PRKCZ CCRL2 LAIR1 EPCIP GCSAM PLEKHS1 PSD CPA4 GLIS3 CD80 KLF6 MPEG1 B4GALNT4 CXCR2 FCGBP GPS1 CTSC CA12 GDF1 CP MAD1L1 CORO6 ANXA1 GADD45G CXCL1 KCNE4 C7 SCGB3A1 GDAP1L1 FCAR CX3CR1 CREB3L3 GDA GLT1D1 FAS LCN15 LCP1 CTBS ADAMDEC1 ARMC5 GRIN1 CD93 KIF12 CACNA1I CRYM MSR1 GSDMA CD5L NDUFV1 INS-IGF2 NCKAP1L FGL2 H4C5 DAB2 CD96 PTPN7 ADM2 CD180 MS4A1 HPSE SCRT1 OASL CD4 RNASE3 ASIC4 PLAU HLA-DOA DEGS2 PNMA6A PLSCR1 CIDEA GCNT1 COL14A1 NPPA CCL20 FTCD FOSL1 RABL6 SCN3B IGFBP5 MRC1 FRRS1 MR1 PNPLA6 PTPRN CAV1 CSTA PACSIN1 ZNF385C OAS2 PCDHGB4 NPAS1 CHCHD10 COL15A1 CTSS EVI2B RFXANK NPW CXCR6 HPCA COX7A1 LIF PPP1R1A CBLN2 FBLIM1 SERGEF F13A1 CD14 ELF4 RIIAD1 PYHIN1 AZU1 EPHA10 SART1 GIMAP2 CEND1 AMH LYN C6 RTBDN BGLAP G0S2 CLEC10A FNDC1 CAMK2N2 CD200R1 DGCR6 BIN2 ITGA4 KLK7 MYLK RGS18 ADAM9 MAMDC2 HRH3 RNASE2 ALKBH7 CXCL8 NANOS3 GPR183 RECQL IER3 KCNA1 AKR1B10 NEURL1 RANBP17 DPP4 PTGS2 SAMSN1 CPNE7 CD48 CXCL13 COL1A1 HIPK4 ALOX15B CAMK1G LILRB1 ANXA2 ADAM11 GIMAP4 LRTM2 CTXN1 NICOL1 ICOS PNMA5 PTAFR MAPK8IP2 PYDC1 BTK KCNC2 CD5 FOSL2 CTSZ ARL11 ASPSCR1 MXRA5 PABPN1L CRH KCNS1 PNMA8B ELF1 GASK1B RUNDC3A PHEX CCR2 RBP4 RSAD2 RUNX3 PLEK PLAC9 FASLG CXCL6 LILRA1 MAN1C1 ITGA2 GPR82 CRYBB3 PROS1 EIF3C HES4 JCHAIN NECAB2 CXCL5 SCIN NAMPT CCL2 CHRM1 NUP62CL DDX43 DGKZ EBF4 SMIM45 PTPN5 CASP8 HES6 ARHGAP30 GPR157 POLRMT CHST6 MS4A14 IL1RN ASPHD1 ARL6IP4 CA5A SCX COL5A1 MACROD1 SHC2 PNCK CAMKV CHGA HAVCR2 OSM HCLS1 HLA-DRB5 HLA-DPB1 NDNF NMRK2 MEF2B COX4I2 ADAM28 LOX NPFF MYADML2 ADAP2 RAC3 CA3 DPP7 PRSS3 CRISPLD1 CCR5 SH2D5 CFAP410 NABP1 CD8A NGB NAT14 KHDC1L CD28 MBNL3 BAIAP2L2 GAD2 DKK1 CD1C DTNB NEUROD2 HDGFL2 P2RY12 SAMD9L FUCA1 CLEC12A CHRNA2 CD300C CCL4 GLIPR1 AOX1 PDGFRL CCL4L1 PRR22 C2 COL13A1 PIK3AP1 HSPA6 GBP1 ARSJ IL2RB SEMA3A GOLGA8O RHOXF1 GPR141 RTN4RL1 MCUB PHYHIP NOXO1 MAST1 FRMPD2 CLDN1 LCP2 CD109 BCL2A1 EIF3L CD274 CDCP1 LILRB4 MOXD1 HAMP RAB3A ALOX5AP DEAF1 DDR2 CTIF FADS6 KCNK4 COL5A2 ARHGDIG CALY P2RY13 SDC1 CKMT1B ATP5F1D HTR2B RAB42 DDN LOXL2 CLEC2L CEBPA ELK3 FPR2 GNG12 S100A11 ITGAD APOL6 CLEC17A MET HES5 CD300E MAP3K8 RGS16 TEDC1 IBSP LRRC25 TUNAR CLIC4 LRFN2 SERPINE1 GZMA PEMT NEFM FZD7 COL3A1 IL7R P3H2 CTXN3 C1QL2 SH2D1A CORT MZT2A CLEC12B DNAAF1 MS4A7 PIK3CG RECQL4 SELENOP PVALEF S1PR3 KIF25 GPNMB ABCC3 FAM163B LYLDT1 GPR162 GPR34 CAMK2B DSC2 RPLP2 GNG13 RGS1 CCDC85B LGALS3 LAMC1 ACTL6B FAAH CPM CLEC5A GAPT IDO1 C7orf57 MYH7 TCIM PALM2AKAP2 FYB1 FPR1 PLPPR3 PTX3 LRCOL1 SH2B3 C1QB MAP3K19 DCN PRF1 PPP1R3B BCL2L2-PABPN1 BIVM-ERCC5 COXFA4L3 LUM NAPSA CHTF18 C1S IL6 PLXDC2 TLCD3B GOLGA8H DLGAP3 TOP6BL MESP1 RPE65 CD8B CPNE6 HK2 ADAM12 CKB PRKAR1B KCNJ11 MRPL28 DCBLD2 RAB38 IL4I1 EIF4E1B EFEMP1 CD53 OAS1 EGFL6 LRRC24 ABCA1 IGFBP3 ALPK2 MMP17 CTHRC1 PDZD4 FSTL1 CEMP1 KYNU HCRTR1 BIRC3 OLIG1 CSF2RB FAM174B CDH11 COL4A1 HLA-DMA LRRC55 LYZ AIFM3 GRM2 MMAB ADGRE2 POPDC1 PPP2R3B CD86 MX2 FCER1G KCNB2 LTBP2 CUL9 RXFP1 LRRIQ1 IL1A RB1 CTSB C3AR1 MT3 NEUROD6 CABP1 CCL8 IRF8 DCAF5 NTHL1 PDPN IGSF6 OXT PIK3R5 FNDC3B CASP1 NDUFA13 CXCL9 GBP3 GPX8 HLA-DRA PRKCG AMER3 CPLX1 COL1A2 OLFML2B PDIA2 EMB PLBD1 CR1 GALNT9 ABI3BP GPR65 PRTN3 GCOM1 RASL10A GNG3 LCNL1 ATOH8 RIMS1 DISP2 OBSCN GPR160 AQP9 COL8A1 RHOV MIIP SASH3 OGDHL GBP5 RHBDL1 EYA4 C2CD4C SERPINA5 ECM2 GBE1 HFE GPR171 NPDC1 RBFOX3 ITGA2B KLHL35 SCN7A PLEKHG2 CPNE5 P2RY6 CALU ITPKA CD84 CD36 GPC4 DOC2A C1QTNF4 FCGR2A CD74 ADAD2 LRRC73 HBQ1 FCGR3A GPR84 HSPE1-MOB4 RPL9 MPZL2 LUC7L2 IL6R HCK LY6H PCBP3 IKZF3 OPN4 MCRIP2 RASSF9 ABCC12 EPHB6 CD69 MEDAG FCGR2B COL17A1 C6orf141 AATF SERPINB8 KLHL4 FXYD7 ALOX5 CLDN22 NFKBIZ EPSTI1 GALR3 PTGER4 PARP15 FBXL15 MNDA APOBEC3C PRSS23 LRP3 NCF2 HLA-DMB C20orf204 CCNI2 MYOF GARIN5A CLEC4G CELSR1 LHFPL2 NFATC4 ICAM1 HTR1E KCNJ15 AMPD3 GALNT5 MMP7 KDELR3 RCAN1 IL2RA MSN CA7 NUPR2 HRAS CDK5R2 LILRA6 NRTN RAC2 BEX5 ASPN CSF1R ADGRB1 FCER1A PODXL2 DOCK2 LPCAT2 DOCK8 MYH7B KPTN ARHGAP18 FABP6 MAFB CCKBR IL21R FN1 GPRIN3 REL MAP1LC3C LAMTOR4 COLEC12 RASAL1 GZMK SERPINA1 ANKRD24 FLNC KLHDC7B MS4A6A IL10RA EGFL7 FBLL1 RDH10 OLR1 CD302 HAS2 BDKRB2 DNAJC5B LIPG CASS4 ARHGAP29 NPM2 EMX1 CLDND2 SHD BTBD17 CPNE9 CASP5 ADGRE1 HGF LPAR5 IFI30 F2RL1 KLK5 CLCF1 OR2I1 SELE HLA-DRB1 IFI44L MVD CCDC154 IRF1 CA4 KCNN1 LRSAM1 CACNG3 LY75 NSG2 EEF1A2 RPL36 PMFBP1 MS4A4A DENND2D CYP4Z1 LAMP3 LHX5 DSE KCNK7 CCR1 ABCG8 RASA4B GP1BB LKAAEAR1 LIMS2 FIMP1 IL10 RARRES1 ADAM17 KCNH3 RAB26 CHRNA9 LRRC9 CYBB CFI NEXN FGF8
